Paper: PMC11557838
Gene lists read by software from the paper's tables and supplementary files (Rummagene). Names were converted to human gene symbols, whatever the organism studied; row order is not kept.

Column: 41598_2024_78220_MOESM1_ESM.xls-Sheet1-Gene_Name
Genes (5): YWHAZ UBC IL18R1 IFNG IL18RAP
